Gene lists read by software from the paper's tables and supplementary files (Rummagene). Names were converted to human gene symbols, whatever the organism studied; row order is not kept.

Genes (18): ACTA2, CCN2, CNN1, GAPDH, MEOX1, MYH11, MYOCD, PAX1, PAX3, SNAI2, SOX9, SRF, TAGLN, TBX6, TGFB1, TGFB2, TGFBR1, TGFBR2
Column: mmc1.docx-0-Gene
Caption: Supplementary material

Paper: PMC5006642
